Paper: PMC7478754
Source: Rummagene, which extracts columns of genes from supplementary tables. Genes are given as human symbols even where the study used another organism, and not in the table's order.

Column: pone.0238572.s002.docx-0-Gene_symbol
Caption: A candidate set of 141 sarcoma-relevant genes (**S1 Table**)  Sarcoma genes.141 sarcoma-relevant genes were identified by transcriptional profiling of KRAS-driven mouse sarcomas, and their contributions to sarcoma growth were probed by customized shRNA screening. Five candidate genes (marked in bold font) were found to be proliferation-relevant and immediately actionable [5, 6].(DOCX)  Click here for additional data file
Genes (141): CSRP2, CCNA2, SLC2A1, RUNX1, EDNRA, BTG1, COL18A1, CHSY1, GALNS, MYO9B, TES, SOX11, TNC, RGS19, EDEM1, BAZ1A, SLC39A6, PAFAH1B3, HMGCR, GLIPR1, PRIM2, UBE2C, NR2F1, CDH11, RBP1, TUBB6, MSMO1, TIMP1, CLCN5, SDC2, DOK1, HAS2, RBBP8, CAPG, F2RL1, MPZL1, ARL4C, HELLS, PTK2B, ADAM8, TOP2A, BCAT1, MCUB, SLC5A3, CDT1, FRK, COTL1, TPBG, IER3, SOX9, SH3BGRL3, GJC1, CKS2, PSAT1, ASNS, TGIF1, CEP55, VCAN, PRKG2, CKLF, ETV1, BEX3, GREM1, GSTCD, BASP1, CTTN, NCAM1, MCM6, TUBA1A, CREB3L2, GNB1, NMT2, EGR2, ZWINT, PDLIM4, SNAI2, GAS2L1, CYBA, AGPAT4, FN1, CENPE, PTGES, CDH2, LRRFIP1, PTGS1, SKP2, CKS1B, UNC5B, MARCKSL1, DBN1, RDH11, TMEFF1, FKBP11, ARMCX2, CCND1, CENPA, FSCN1, DBF4, PTPRG, PRC1, SOCS5, PLK4, SHCBP1, POLD3, RAI14, JADE3, HMGB2, GEM, TUBB2A, ADAM19, GAL, LASP1, DAP, PHLDA1, SMC2, RAD54L, PHGDH, GPR137B, KDELR2, EFHD2, CDK6, SLC25A24, EZR, SPC25, CDK5R1, SIPA1L3, LBH, PBK, MYO1B, CDCA4, SLC20A1, PDLIM5, EGR3, SDC1, RASA2, SQLE, ALCAM, TGFB1I1, TRIP13, CDC20, CAND1
